Paper: PMC4856428
Gene lists read by software from the paper's tables and supplementary files (Rummagene). Names were converted to human gene symbols, whatever the organism studied; row order is not kept.

Column: pone.0154583.s003.xls-schema3-Symbol
Caption: experiment for Schema 3 (the list of genes and values can be found in **S2 Table**)  FBA based GEA results for Schema 3.(XLS)  Click here for additional data file
Genes (1583): A4GALT, A4GNT, AACS, AADAC, AADAT, AANAT, AASS, ABAT, ABCA1, ABCB11, ABCB4, ABCC1, ABCC3, ABCC4, ABCC5, ABCD1, ABO, ABTB2, ACAA1, ACAA2, ACACB, ACAD10, ACAD8, ACAD9, ACADL, ACADM, ACADS, ACADSB, ACADVL, ACAT1, ACAT2, ACE, ACE2, ACHE, ACLY, ACMSD, ACO1, ACO2, ACOT12, ACOT4, ACOT6, ACOT7, ACOT8, ACOX1, ACOX2, ACOX3, ACP1, ACP2, ACP3, ACP5, ACP6, ACSL1, ACSL3, ACSL4, ACSL5, ACSL6, ACSM1, ACSS1, ACSS2, ACSS3, ACY1, ACY3, ACYP1, ACYP2, ADA, ADCY1, ADCY10, ADCY2, ADCY3, ADCY4, ADCY5, ADCY6, ADCY7, ADCY8, ADCY9, ADH1A, ADH1B, ADH1C, ADH4, ADH5, ADH6, ADH7, ADHFE1, ADK, ADO, ADSL, ADSS1, ADSS2, AFMID, AGA, AGL, AGMAT, AGPAT1, AGPAT2, AGPAT3, AGPAT4, AGPAT5, AGPS, AGXT, AGXT2, AHCY, AHCYL1, AHCYL2, AICDA, AK1, AK2, AK3, AK4, AK5, AK7, AKR1A1, AKR1B1, AKR1C1, AKR1C4, AKR1D1, AKR7A2, ALAD, ALAS1, ALAS2, ALDH18A1, ALDH1A1, ALDH1A2, ALDH1A3, ALDH1B1, ALDH1L1, ALDH2, ALDH3A1, ALDH3A2, ALDH3B1, ALDH3B2, ALDH4A1, ALDH5A1, ALDH6A1, ALDH7A1, ALDH9A1, ALDOA, ALDOB, ALDOC, ALG1, ALG10, ALG12, ALG2, ALG3, ALG5, ALG6, ALG8, ALOX12, ALOX12B, ALOX15, ALOX15B, ALOX5, ALPG, ALPI, ALPL, ALPP, AMACR, AMD1, AMDHD2, AMPD1, AMPD2, AMPD3, AMT, ANAPC11, ANPEP, AOC2, AOC3, AOX1, APRT, AQP8, AQP9, ARG1, ARG2, ARSA, ARSB, ASAH1, ASL, ASMT, ASNS, ASPA, ASRGL1, ASS1, ATG9B, ATIC, ATP10A, ATP1A1, ATP1A2, ATP1A3, ATP1A4, ATP1B1, ATP1B2, ATP1B3, ATP1B4, ATP2B1, ATP2B2, ATP2B3, ATP2B4, ATP4A, ATP4B, ATP5F1A, ATP5F1B, ATP5F1C, ATP5F1D, ATP5F1E, ATP5MC1, ATP5MC2, ATP5MC3, ATP5ME, ATP5MF, ATP5MG, ATP5PB, ATP5PD, ATP5PF, ATP6V0A1, ATP6V0A2, ATP6V0A4, ATP6V0B, ATP6V0C, ATP6V0D1, ATP6V0D2, ATP6V0E1, ATP6V1A, ATP6V1B1, ATP6V1B2, ATP6V1C1, ATP6V1C2, ATP6V1D, ATP6V1E1, ATP6V1E2, ATP6V1F, ATP6V1G1, ATP6V1G2, ATP6V1G3, ATP6V1H, ATP8A1, AUH, B3GALNT1, B3GALT4, B3GALT5, B3GALT6, B3GAT1, B3GAT2, B3GAT3, B3GNT2, B3GNT3, B3GNT4, B3GNT5, B3GNT6, B3GNT7, B3GNT8, B4GALNT1, B4GALT1, B4GALT2, B4GALT3, B4GALT5, B4GALT6, B4GALT7, BAAT, BBOX1, BCAT1, BCAT2, BCKDHA, BCKDHB, BCO1, BDH1, BHMT, BHMT2, BLVRA, BLVRB, BPGM, BPNT1, BTD, C1GALT1, CA1, CA12, CA13, CA14, CA2, CA3, CA4, CA5A, CA5B, CA6, CA7, CA8, CA9, CAD, CANT1, CAT, CBR1, CBR3, CBS, CD38, CDA, CDIPT, CDO1, CDS1, CDS2, CEPT1, CERK, CERT1, CES2, CFAP410, CH25H, CHAT, CHDH, CHIA, CHIT1, CHKA, CHKB, CHPF, CHPF2, CHPT1, CHST1, CHST11, CHST12, CHST13, CHST14, CHST2, CHST3, CHST4, CHST5, CHST6, CHST7, CHSY1, CHSY3, CINP, CKB, CKM, CKMT2, CLC, CLYBL, CMA1, CMAS, CMPK1, CNDP1, CNP, COASY, COMT, COMTD1, COQ2, COQ3, COQ6, COQ7, COX4I1, COX4I2, COX5A, COX5B, COX6A1, COX6A2, COX6B1, COX6B2, COX6C, COX7A1, COX7A2, COX7A2L, COX7B, COX7B2, COX7C, COX8A, COX8C, COXFA4, COXFA4L2, CP, CPA1, CPA2, CPA5, CPA6, CPOX, CPS1, CPT1A, CPT1C, CPT2, CRAT, CRLS1, CROT, CS, CSAD, CSGALNACT1, CSGALNACT2, CTH, CTPS1, CTPS2, CTSA, CYB5D1, CYB5R1, CYB5R3, CYBRD1, CYC1, CYP11A1, CYP11B1, CYP11B2, CYP17A1, CYP19A1, CYP1A1, CYP1A2, CYP1B1, CYP21A2, CYP24A1, CYP26A1, CYP26B1, CYP27A1, CYP27B1, CYP2A13, CYP2A6, CYP2A7, CYP2B6, CYP2C18, CYP2C19, CYP2C8, CYP2C9, CYP2D6, CYP2E1, CYP2F1, CYP2J2, CYP2S1, CYP39A1, CYP3A4, CYP3A43, CYP3A5, CYP3A7, CYP46A1, CYP4A11, CYP4B1, CYP4F11, CYP4F12, CYP4F2, CYP4F22, CYP4F3, CYP4F8, CYP4X1, CYP4Z1, CYP51A1, CYP7A1, CYP7B1, CYP8B1, DAD1, DAO, DBH, DBT, DCK, DCT, DCTD, DCXR, DDC, DDO, DDOST, DECR1, DECR2, DEGS1, DGAT1, DGAT2, DGKA, DGKB, DGKD, DGKE, DGKG, DGKH, DGKI, DGKQ, DGKZ, DGUOK, DHCR24, DHCR7, DHFR, DHODH, DLAT, DLD, DLST, DMGDH, DNMT1, DNMT3A, DNMT3B, DOLPP1, DOT1L, DPAGT1, DPM1, DPM2, DPM3, DPYD, DPYS, DPYSL2, DPYSL3, DTYMK, DUOX1, DUOX2, DUT, EARS2, EBP, ECH1, ECHDC2, ECHS1, ECI1, ECI2, EGFR, EHHADH, EHMT1, EHMT2, ELOVL1, ELOVL2, ELOVL4, ELOVL5, ELOVL6, ENGASE, ENO1, ENO2, ENO3, ENPP1, ENPP2, ENPP3, ENTPD1, ENTPD2, ENTPD3, ENTPD4, ENTPD5, ENTPD6, EPHX1, EPHX2, EPX, ESCO1, ESCO2, ESD, ESPN, ETFA, ETFB, ETFDH, ETNK1, ETNK2, ETNPPL, EXT1, EXT2, EXTL1, EXTL2, EXTL3, FADS1, FADS2, FAH, FAM227B, FASN, FBP1, FBP2, FCSK, FDFT1, FDPS, FECH, FH, FLAD1, FMO1, FMO2, FMO3, FMO4, FMO5, FOLR1, FOLR3, FPGS, FPGT, FTCD, FTH1, FUCA1, FUCA2, FUT1, FUT3, FUT8, FUT9, G6PC1, G6PC2, G6PC3, G6PD, GAA, GAD1, GAD2, GAL3ST1, GALC, GALE, GALK1, GALK2, GALNS, GALNT1, GALNT10, GALNT11, GALNT12, GALNT13, GALNT14, GALNT15, GALNT2, GALNT3, GALNT4, GALNT5, GALNT6, GALNT7, GALNT8, GALNT9, GALT, GAMT, GANC, GAPDH, GAPDHS, GART, GATM, GBA3, GBE1, GBGT1, GCAT, GCDH, GCH1, GCK, GCLC, GCLM, GCNT1, GCNT2, GCNT3, GCNT4, GDA, GFPT1, GFPT2, GFUS, GGCT, GGH, GGPS1, GGT1, GGT5, GGT7, GK, GK2, GK3, GLA, GLB1, GLCE, GLDC, GLO1, GLRX, GLRX2, GLS, GLS2, GLUD1, GLUD2, GLUL, GLYAT, GLYCTK, GMDS, GMPPA, GMPPB, GMPR, GMPR2, GMPS, GNE, GNMT, GNPAT, GNPDA1, GNPDA2, GNPNAT1, GNS, GOT1, GOT2, GPAA1, GPAM, GPAT4, GPD1, GPD2, GPI, GPT, GPT2, GPX1, GPX2, GPX3, GPX4, GPX5, GPX7, GRHPR, GSR, GSS, GSTK1, GSTM1, GSTZ1, GUCY1A1, GUCY1A2, GUCY1B1, GUCY2C, GUCY2D, GUCY2F, GUK1, GUSB, GYG1, GYG2, GYS1, GYS2, H6PD, HAAO, HACD1, HACD2, HACL1, HADH, HADHA, HADHB, HAGH, HAGHL, HAL, HAO1, HAO2, HAS1, HAS2, HAS3, HCST, HDC, HEPH, HEXA, HEXB, HGD, HIBADH, HIBCH, HIRIP3, HK1, HK2, HK3, HKDC1, HLCS, HMBS, HMGCL, HMGCLL1, HMGCR, HMGCS1, HMGCS2, HMOX1, HMOX2, HNMT, HPD, HPGDS, HPRT1, HPS3, HS2ST1, HS3ST1, HS3ST2, HS3ST3A1, HS3ST3B1, HS3ST4, HS3ST5, HS3ST6, HS6ST1, HS6ST2, HS6ST3, HSD11B1, HSD11B2, HSD17B1, HSD17B10, HSD17B2, HSD17B3, HSD17B4, HSD17B7, HSD17B8, HSD3B1, HSD3B2, HSD3B7, HYAL3, IDH1, IDH2, IDH3A, IDH3B, IDH3G, IDI1, IDI2, IDO1, IDS, IDUA, IK, IMPA1, IMPA2, IMPDH1, IMPDH2, INMT, INPP1, INPP4A, INPP4B, INPP5A, INPP5B, INPP5D, INPP5E, INPP5J, INPPL1, IP6K1, IP6K2, IP6K3, IPMK, IREB2, ISYNA1, ITPA, ITPKA, ITPKB, ITPKC, IVD, KDSR, KHK, KIAA0319, KL, KMO, KMT2C, KMT5A, KYAT1, KYNU, LALBA, LCAT, LCT, LDHA, LDHAL6A, LDHAL6B, LDHB, LDHC, LDHD, LEFTY1, LGALS13, LGSN, LHPP, LIPA, LIPC, LIPF, LIPG, LOC102724197, LOXL2, LPGAT1, LPL, LPO, LRAT, LSS, LTA4H, LTC4S, MAN1A1, MAN1A2, MAN1B1, MAN1C1, MAN2A1, MAN2A2, MAN2B1, MAN2C1, MANBA, MANSC1, MAOA, MAOB, MARK1, MAT1A, MAT2A, MAT2B, MBOAT2, MBOAT7, MCAT, MCCC1, MCCC2, MCEE, MDH1, MDH1B, MDH2, ME1, ME2, ME3, MECR, MGAM, MGAT1, MGAT2, MGAT3, MGAT4A, MGAT4B, MGAT5, MGLL, MGST1, MGST2, MGST3, MIA3, MIOX, MLYCD, MMAA, MMUT, MOGAT1, MOGAT2, MOGS, MOXD1, MPI, MPO, MPST, MSMO1, MT-CO1, MT-CO2, MT-CO3, MT-ND2, MT-ND6, MTAP, MTHFD1, MTHFD1L, MTHFD2, MTHFD2L, MTHFR, MTHFS, MTMR1, MTMR2, MTMR3, MTMR6, MTR, MTREX, MVD, MVK, MYO5B, NAA10, NADK, NADSYN1, NAE1, NAGA, NAGK, NAGLU, NAGS, NANS, NDST1, NDST2, NDST3, NDST4, NDUFA1, NDUFA10, NDUFA11, NDUFA12, NDUFA13, NDUFA2, NDUFA3, NDUFA5, NDUFA6, NDUFA7, NDUFA8, NDUFA9, NDUFAB1, NDUFB1, NDUFB10, NDUFB11, NDUFB2, NDUFB3, NDUFB4, NDUFB5, NDUFB6, NDUFB7, NDUFB8, NDUFB9, NDUFC1, NDUFC2, NDUFS1, NDUFS2, NDUFS3, NDUFS4, NDUFS6, NDUFS7, NDUFS8, NDUFV1, NDUFV2, NDUFV3, NEU1, NEU2, NEU4, NIT2, NLN, NME1, NME3, NME4, NME6, NME7, NMNAT1, NMNAT2, NMNAT3, NMRK1, NNMT, NNT, NOS1, NOS2, NOS3, NPR1, NPR2, NSDHL, NSF, NT5C, NT5C1B, NT5C2, NT5C3A, NT5E, NT5M, NUDT12, NUDT2, NUDT5, NUDT9, OAT, OCRL, ODC1, OGDH, OGDHL, OLAH, OPLAH, OTC, OXCT1, OXCT2, OXSM, P4HA1, P4HA2, P4HB, PAFAH1B1, PAFAH1B2, PAFAH1B3, PAFAH2, PAH, PAICS, PANK1, PANK2, PANK3, PANK4, PAOX, PAPSS1, PAPSS2, PC, PCBD1, PCBD2, PCCA, PCCB, PCK1, PCK2, PCYT1A, PCYT1B, PCYT2, PDE10A, PDE11A, PDE1A, PDE1B, PDE1C, PDE2A, PDE3A, PDE3B, PDE4A, PDE4B, PDE4C, PDE4D, PDE5A, PDE6A, PDE6B, PDE6C, PDE6D, PDE6G, PDE6H, PDE7A, PDE7B, PDE8A, PDE8B, PDE9A, PDHA1, PDHA2, PDHB, PDHX, PDXK, PECR, PEMT, PFAS, PFKFB1, PFKFB2, PFKFB3, PFKFB4, PFKL, PFKM, PFKP, PGAM1, PGAM2, PGAP1, PGD, PGGHG, PGK1, PGK2, PGLS, PGM1, PGM2, PGM3, PGS1, PHGDH, PHOSPHO1, PHPT1, PHYH, PI4K2A, PI4KA, PI4KB, PIGA, PIGB, PIGC, PIGF, PIGG, PIGH, PIGK, PIGL, PIGM, PIGN, PIGO, PIGP, PIGQ, PIGS, PIGT, PIGU, PIGV, PIGW, PIGX, PIGZ, PIK3C2A, PIK3C2B, PIK3C2G, PIK3C3, PIK3CA, PIK3CB, PIK3CD, PIK3CG, PIK3R1, PIK3R2, PIK3R3, PIK3R5, PIKFYVE, PIP4K2A, PIP4K2B, PIP4K2C, PIP5K1A, PIP5K1B, PIP5K1C, PIPOX, PISD, PKLR, PKM, PLA2G10, PLA2G12A, PLA2G1B, PLA2G2A, PLA2G2D, PLA2G2E, PLA2G2F, PLA2G3, PLA2G4A, PLA2G5, PLA2G6, PLA2G7, PLCB1, PLCB2, PLCB3, PLCB4, PLCD1, PLCD3, PLCD4, PLCE1, PLCG1, PLCG2, PLCH1, PLCH2, PLCL1, PLCXD2, PLCZ1, PLD1, PLD2, PLOD1, PLOD2, PLOD3, PLPBP, PLPP1, PLPP2, PLPP3, PMM1, PMM2, PMVK, PNLIP, PNLIPRP1, PNLIPRP2, PNMT, PNP, PNPLA3, PNPLA4, PNPO, PPA1, PPA2, PPAT, PPCDC, PPCS, PPOX, PPT1, PPT2, PRDX1, PRDX2, PRDX3, PRDX6, PRODH, PRODH2, PRPS1, PRPS1L1, PRPS2, PSAT1, PSPH, PTDSS1, PTDSS2, PTEN, PTGDS, PTGES, PTGES2, PTGES3, PTGIS, PTGR3, PTGS1, PTGS2, PTS, PYCR1, PYCR2, PYCR3, PYGB, PYGL, PYGM, QDPR, QPRT, QTGAL, RBAK, RBKS, RDH10, RDH11, RDH12, RDH13, RDH14, RDH16, RDH5, RDH8, RENBP, RFK, RHAG, RHBG, RPE, RPIA, RPL14, RPL36A, RPN1, RPN2, RRM1, RRM2, RRM2B, RWDD2A, SARDH, SAT1, SAT2, SC5D, SCD, SCD5, SCLY, SCP2, SDHA, SDHB, SDHC, SDHD, SDR16C5, SDS, SEC11A, SEC11C, SEPHS1, SEPHS2, SETD7, SETDB1, SETDB2, SGMS1, SGPL1, SGPP1, SGPP2, SGSH, SHMT1, SHMT2, SI, SLC10A1, SLC10A2, SLC11A2, SLC12A1, SLC12A2, SLC12A3, SLC12A4, SLC12A5, SLC12A6, SLC12A7, SLC13A1, SLC13A2, SLC13A3, SLC13A4, SLC13A5, SLC14A1, SLC14A2, SLC15A2, SLC16A1, SLC16A10, SLC16A2, SLC16A3, SLC16A7, SLC16A8, SLC17A1, SLC17A2, SLC17A3, SLC17A4, SLC17A5, SLC17A6, SLC17A7, SLC17A8, SLC18A1, SLC18A2, SLC18A3, SLC19A1, SLC19A2, SLC19A3, SLC1A1, SLC1A2, SLC1A3, SLC1A4, SLC1A5, SLC1A6, SLC1A7, SLC20A1, SLC20A2, SLC22A1, SLC22A2, SLC22A3, SLC22A4, SLC22A5, SLC23A1, SLC23A2, SLC24A1, SLC24A2, SLC24A3, SLC24A4, SLC25A1, SLC25A10, SLC25A11, SLC25A12, SLC25A13, SLC25A14, SLC25A15, SLC25A16, SLC25A18, SLC25A19, SLC25A2, SLC25A20, SLC25A21, SLC25A22, SLC25A26, SLC25A27, SLC25A3, SLC25A4, SLC25A5, SLC25A6, SLC26A1, SLC26A11, SLC26A2, SLC26A3, SLC26A4, SLC26A6, SLC26A7, SLC26A8, SLC26A9, SLC27A1, SLC27A2, SLC27A3, SLC27A4, SLC27A5, SLC28A1, SLC28A2, SLC28A3, SLC29A1, SLC29A2, SLC29A3, SLC2A1, SLC2A10, SLC2A11, SLC2A12, SLC2A13, SLC2A2, SLC2A3, SLC2A4, SLC2A5, SLC2A6, SLC2A8, SLC2A9, SLC32A1, SLC33A1, SLC34A1, SLC34A2, SLC34A3, SLC35A1, SLC35A2, SLC35A3, SLC35B2, SLC35B4, SLC35C1, SLC35D1, SLC35D2, SLC36A1, SLC37A4, SLC38A1, SLC38A2, SLC38A3, SLC38A4, SLC38A5, SLC3A1, SLC3A2, SLC40A1, SLC43A1, SLC43A2, SLC46A1, SLC4A1, SLC4A10, SLC4A2, SLC4A3, SLC4A4, SLC4A5, SLC4A7, SLC4A8, SLC4A9, SLC5A1, SLC5A10, SLC5A11, SLC5A12, SLC5A2, SLC5A3, SLC5A5, SLC5A6, SLC5A7, SLC5A8, SLC5A9, SLC6A1, SLC6A11, SLC6A12, SLC6A13, SLC6A14, SLC6A2, SLC6A3, SLC6A4, SLC6A5, SLC6A6, SLC6A7, SLC6A8, SLC6A9, SLC7A1, SLC7A10, SLC7A11, SLC7A2, SLC7A3, SLC7A5, SLC7A6, SLC7A7, SLC7A8, SLC7A9, SLC8A1, SLC8A2, SLC8A3, SLC9A1, SLC9A2, SLC9A3, SLC9A5, SLC9A7, SLC9A8, SLCO1A2, SLCO1B1, SLCO1B3, SLCO1C1, SLCO2A1, SLCO2B1, SLCO3A1, SLCO4A1, SMPD3, SMS, SOAT1, SOAT2, SOD1, SOD2, SOD3, SORD, SPCS1, SPCS2, SPCS3, SPHK2, SPR, SPTLC1, SPTLC2, SQLE, SRD5A1, SRD5A2, SRM, ST3GAL1, ST3GAL2, ST3GAL3, ST3GAL4, ST3GAL5, ST3GAL6, ST6GAL1, ST6GALNAC1, ST6GALNAC2, ST6GALNAC3, ST6GALNAC5, ST6GALNAC6, ST8SIA1, ST8SIA5, STARD3, STS, SUCLA2, SUCLG1, SUCLG2, SULT1A1, SULT1A2, SULT1E1, SULT2A1, SULT2B1, SULT4A1, SUOX, SUV39H1, SUV39H2, SYNJ1, SYNJ2, TALDO1, TAT, TBXAS1, TCIRG1, TDO2, TGDS, TH, THNSL1, THTPA, TK1, TK2, TKT, TKTL1, TKTL2, TM7SF2, TMEM54, TMEM91, TMLHE, TPH1, TPH2, TPI1, TPK1, TPO, TPP1, TPSAB1, TPSB2, TPSD1, TRDMT1, TREH, TRHDE, TRNT1, TST, TUSC3, TXNRD1, TXNRD2, TXNRD3, TYMP, TYMS, TYR, TYRP1, UAP1, UAP1L1, UCK1, UCK2, UCKL1, UCP1, UCP2, UCP3, UEVLD, UGCG, UGDH, UGP2, UGT1A6, UGT2B15, UGT2B17, UGT2B28, UGT2B4, UGT8, UMPS, UPB1, UPP1, UPP2, UQCR10, UQCR11, UQCRB, UQCRC1, UQCRC2, UQCRFS1, UQCRH, UQCRQ, UROC1, UROD, UROS, UST, UXS1, VNN1, VNN2, XDH, XYLB, XYLT1, XYLT2
